Source: Rummagene, which extracts columns of genes from supplementary tables. Genes are given as human symbols even where the study used another organism, and not in the table's order.

Genes (32): HLA-DPA1, KIR2DS4, STAT5B, CD8B, MS4A4A, CD79A, KIR2DL3, IL13, STAT6, STAT1, IL10, STAT5A, STIM1, KIR3DL2, STAT4, GZMB, CD2, IL21, CCR8, HLA-DQB1, CD68, IRF5, CD3E, IL17A, LAG3, KIR3DL3, VSIG4, CTLA4, CCR7, KIR3DL1, KIR2DL4, HLA-DRA
Column: medscimonit-26-e923208.nxml--Description
Caption: different immune cells and diverse T cells in BRAC, HNSC, and PRAD (Figure 9A–9C, **Table 4**)  Correlation analysis between SATB1 and relate genes and markers of immune cells in TIMERCorCD8+ T cellCD8BT cell (general)CD3ECD2B cellCD79AMonocyteCD115 (CSF1R)TAMCD68IL10M1 MacrophageIRF5COX2 (PTGS2)M2 MacrophageVSIG4MS4A4ANeutrophilsCD11b (ITGAM)CCR7Natural killer cellKIR2DL3KIR2DL4KIR3DL1KIR3DL2KIR3DL3KIR2DS4Dendritic cellHLA-DQB1HLA-DRAHLA-DPA1Dendritic cell (cintinued)BDCA-4(NRP1)CD11c (ITGAX)Th1STAT4STAT1IFN-γ (IFNG)TNF-α (TNF)Th2STAT6STAT5AIL13TfhIL21Th17IL17ATregCCR8STAT5BTGFβ (TGFB1)T cell exhaustionCTLA4LAG3TIM-3 (HAVCR2)GZMB

Paper: PMC7328503
